Source: Rummagene, which extracts columns of genes from supplementary tables. Genes are given as human symbols even where the study used another organism, and not in the table's order.

Genes (128): AGTRAP, AKR7L, ALDH8A1, APP, BLOC1S2, BRAT1, BTN2A1, C2orf72, CA12, CCDC80, CD320, CD47, CD63, CD70, CD81, CD99L2, CHMP4A, CLDN1, CLEC1B, COMMD10, CORO7, CRIP2, CST3, CYFIP2, DBN1, DCBLD1, DDX23, DHRS7, DKK1, DMD, DNPH1, ESAM, F2RL3, FAM234A, FTL, GCA, GGT1, GLIPR1, GNAZ, GNG2, GOLGA7B, GP1BA, GPM6A, GULP1, HEBP1, HFE, HLA-G, HSD17B12, IGBP1, ITGB2, JAM3, KPNA1, LAMC2, LRP10, LRRFIP2, LTBR, MAPK1IP1L, MEAK7, MGST1, MICAL1, MID1, MYCBP, NOLC1, NUB1, NUCB2, NUP88, PAAF1, PCBD1, PDCD2L, PDXK, PHLDA2, PLAUR, PLD3, PNPO, PODXL, PRNP, PROCR, PTPRC, PTTG1IP, PTX3, PVR, QSOX2, RAB37, RETREG3, RFFL, RGS10, RIMOC1, RNF31, RNH1, SCAMP4, SEMA3A, SERINC3, SERINC5, SLC11A2, SLC29A1, SLC2A3, SLC35F6, SLC39A14, SLC39A8, SLC46A1, SLC47A1, SLC4A1, SLCO3A1, SMN1, SMOC1, SPOCK1, SPPL2A, SRPX, STC2, STXBP5L, SUGT1, SVIP, SYNGR2, TGFB1I1, THBD, TMBIM1, TMC7, TMEM50A, TMX1, TNFRSF10A, TNFRSF10B, TNFRSF1A, TP53I3, TRIM21, TSPAN6, UBA5, UBTD1, YIPF5
Column: JEV2-14-e70078-s003.xlsx-Table_S2-Unnamed_24

Genes (257): AACS, ABCA6, ABRACL, ACP2, ADAMTS13, ADGRL2, AFG2B, AGRN, AHNAK2, AKR1B1, AKR1B10, AKR1B15, ALDH16A1, ALDH2, ALDOC, ANGPTL2, ANLN, ANO6, ANPEP, AP2A2, AP3D1, APOB, APOC3, ARPC1A, ASS1, ATMIN, ATP6V1G1, ATP7A, ATXN10, BAIAP2L1, BCCIP, BLVRB, BMP1, BOLA2, BPGM, C1QTNF3, C4A, CADM1, CAPG, CAPN5, CASP3, CBR1, CCDC47, CCN1, CD109, CD276, CD44, CD9, CDC42BPB, CEP55, CIT, CLU, CNP, COL10A1, COL6A2, COL6A3, COTL1, CRLF3, DAGLB, DCXR, DERA, DHFR2, DIP2A, DKK3, DNAJC5, DOCK11, DOCK9, DPP4, DSG2, DST, DUT, EDC4, EGFR, EHD2, EHD4, ELMO2, EMB, EMILIN2, ENO2, ENO3, EPN2, ESD, EXOC3, F10, F13A1, FABP5, FARP1, FAT1, FAU, FCGBP, FDPS, FERMT3, FGB, FLNA, FRMD8, FTH1, FYN, G6PD, GCLC, GET3, GNA11, GNG11, GNG5, GPRC5C, GPX3, GSK3B, GSTP1, HBA1, HBB, HEATR1, HGD, HLA-A, HLA-B, HMGB1, HNRNPC, HP, HRAS, HSPB1, HSPE1, HSPG2, IGFBP3, IGFBP7, ILK, IMPA1, INTS11, ISYNA1, ITGA2, ITGA3, ITGA6, ITGB1, ITGB3, ITM2C, JCHAIN, JUP, KIF23, KRT18, LAMA3, LAMP2, LAMTOR2, LAMTOR5, LDHB, LIMS1, LNPEP, LOXL2, LRRC8D, LRRN2, MET, MMP9, MOV10, MPP1, MTAP, MVB12A, MYH10, MYO1D, MYO9B, NAGK, NAMPT, NBEAL2, NEDD4, NF1, NF2, NIBAN1, NID1, NID2, NPC2, NQO1, NRAS, NRP1, NT5E, NTN4, NUDCD2, OTUD7B, PARVB, PCDHGC3, PCOLCE, PCOLCE2, PFN2, PHGDH, PHLDA1, PIP4K2A, PKP2, PLEK, PLEKHB2, PLOD1, PLPP3, PLSCR1, PLSCR3, PPFIBP1, PRDX2, PRDX4, PRG4, PRSS23, PSMD5, PTK7, PTPA, PTPRA, PTPRG, PXDN, PYGL, QDPR, RAB27B, RAB31, RAB3D, RAC2, RACGAP1, RILPL2, RIN1, RPS19, RPS21, RPS28, RRAGA, RRAGC, RUNDC3A, SCYL2, SERPINA3, SERPINB2, SH3BP4, SHCBP1, SIDT2, SLC20A2, SLC23A2, SLC6A6, SLC7A1, SNX9, SPARC, SPP2, SRXN1, STAT1, STEAP3, STK3, STOM, STX3, STXBP5, SUB1, SYMPK, TAOK1, TFRC, TGFBI, THBS1, THSD4, TIMP1, TINAGL1, TMEM33, TNC, TNFAIP2, TNXB, TPT1, TSPAN4, TSPAN9, TTC7A, TXNDC17, TXNL1, UBE2G1, UGDH, VCAN, VCP, VTN
Column: JEV2-14-e70078-s001.xlsx-Table_S3-Table_S3_Differentially_expressed_EV_proteins_identified_between_NSCLC_and_control_cell_lines

Genes (143): ADAMTS4, ADH7, AGTRAP, AKR7L, ALDH8A1, APP, BLOC1S2, BRAT1, BTN2A1, CA12, CCDC80, CD320, CD47, CD63, CD70, CD81, CD99L2, CHMP4A, CLDN1, CLEC1B, COMMD10, CORO7, CRIP2, CST3, CYFIP2, DBN1, DCBLD1, DDX23, DHRS7, DKK1, DMD, DNPH1, ESAM, F2RL3, FAM234A, FTL, GCA, GGT1, GLIPR1, GNAZ, GNG2, GOLGA7B, GP1BA, GPM6A, GULP1, HEBP1, HFE, HLA-G, HSD17B12, HSPA12B, IFT140, IFT57, IGBP1, ITGB2, JAM3, KPNA1, LAMC2, LRP10, LRRFIP2, LTBR, MAPK1IP1L, MEAK7, MGST1, MICAL1, MID1, MYCBP, MYH11, NOLC1, NUB1, NUCB2, NUP88, OPA3, PAAF1, PAK3, PCBD1, PCSK9, PDCD2L, PDXK, PHACTR1, PHLDA2, PLAUR, PLD3, PNPO, PODXL, PRNP, PROCR, PTPRC, PTTG1IP, PTX3, PVR, QSOX2, RAB37, RETREG3, RFFL, RGS10, RIMOC1, RNF31, RNH1, SCAMP4, SEMA3A, SERINC3, SERINC5, SLC11A2, SLC29A1, SLC2A3, SLC30A4, SLC35F6, SLC39A14, SLC39A8, SLC46A1, SLC47A1, SLC4A1, SLC6A11, SLCO3A1, SMN1, SMOC1, SNAP25, SPOCK1, SPPL2A, SRPX, STC2, STXBP5L, SUGT1, SVIP, SYNE1, SYNGR2, TGFB1I1, THBD, TMBIM1, TMC7, TMEM50A, TMEM88, TMX1, TNFRSF10A, TNFRSF10B, TNFRSF1A, TP53I3, TRIM21, TSPAN6, UBA5, UBTD1, UTP3, YIPF5
Column: JEV2-14-e70078-s002.xlsx-Table_S4A-Table_S4A_Raw_proteomic_data_of_proteins_exclusively_detected_in_NSCLC-EVs_and_control-EVs; JEV2-14-e70078-s002.xlsx-Table_S4B-Table_S4B_Normalized_proteomic_data_of_proteins_exclusively_detected_in_NSCLC-EVs_and_control-EVs

Genes (2232): A1BG, A2M, A2ML1, AARS1, ABCB5, ABCB6, ABCC1, ABCC3, ABCC4, ABCC5, ABCE1, ABCF1, ABHD14B, ABHD15, ABHD16A, ABHD17B, ABI1, ABI3, ABLIM3, ABRAXAS2, ACADVL, ACAP2, ACAT2, ACE, ACHE, ACKR1, ACLY, ACO1, ACO2, ACOT7, ACOX1, ACSL1, ACSL4, ACSL5, ACTA1, ACTBL2, ACTG1, ACTN1, ACTN4, ACTR10, ACTR1A, ACTR1B, ACTR2, ACTR3, ACVR1, ACY1, ADAM10, ADAM15, ADAM17, ADAMTS13, ADAMTSL4, ADCY6, ADD1, ADD2, ADD3, ADGRG1, ADH1A, ADH1B, ADH1C, ADH4, ADH5, ADIPOQ, ADRM1, ADSL, AFM, AGO2, AGO3, AGT, AHCY, AHCYL2, AHNAK, AHSA1, AHSG, AIMP1, AIMP2, AIP, AK1, AK2, AKR7A2, AKR7A3, ALAD, ALDH16A1, ALDH1A1, ALDH1L1, ALDH3A2, ALDH5A1, ALDOA, ALDOB, ALDOC, ALOX12, ALOX12B, ALOXE3, ALPL, AMBP, AMPD2, ANGPT1, ANGPTL2, ANGPTL3, ANGPTL6, ANK1, ANKFY1, ANKH, ANKRD13A, ANKRD35, ANO10, ANO6, ANPEP, ANXA1, ANXA11, ANXA2, ANXA3, ANXA4, ANXA5, ANXA6, ANXA7, AOC3, AP1B1, AP1G1, AP1M1, AP1M2, AP2A1, AP2A2, AP2B1, AP2M1, AP3B1, AP3M1, AP3S1, APC2, APCS, APEH, APLNR, APMAP, APOA1, APOA2, APOA4, APOA5, APOB, APOC3, APOD, APOE, APOH, APOL1, APOL2, APPL1, APPL2, APRT, AQP1, ARAP1, ARCN1, ARFGEF1, ARG1, ARHGAP1, ARHGAP17, ARHGAP18, ARHGAP30, ARHGAP4, ARHGAP45, ARHGAP6, ARHGAP9, ARHGDIA, ARHGDIB, ARHGEF1, ARHGEF15, ARHGEF2, ARHGEF7, ARL15, ARL6IP5, ARMC8, ARPC1A, ARPC1B, ARPC2, ARPC3, ARPC4, ARRB1, ARRB2, ARRDC1, ARSD, ARSL, ASAH1, ASAP1, ASAP2, ASL, ASMTL, ASPDH, ASPH, ASPN, ASS1, ATAD3A, ATG9A, ATL1, ATL3, ATP11A, ATP11B, ATP1A1, ATP1B1, ATP1B3, ATP2A2, ATP2A3, ATP2B1, ATP2B4, ATP2C1, ATP5F1A, ATP5F1B, ATP5F1C, ATP5PB, ATP5PD, ATP5PO, ATP6AP1, ATP6V0A1, ATP6V0A2, ATP6V0D1, ATP6V1A, ATP6V1B2, ATP6V1D, ATP6V1E1, ATP6V1H, ATP7A, ATP7B, ATP8A1, ATRN, AVPR1A, AZGP1, AZU1, B2M, B3GALNT1, BABAM2, BAG6, BAIAP2, BANF1, BASP1, BBS9, BCAM, BCAP31, BCR, BGN, BHMT, BID, BIN2, BKGD, BLMH, BLVRA, BLVRB, BNC2, BPIFA1, BPIFB1, BRD9, BROX, BSG, BST1, BST2, BTK, BTN3A1, BTN3A2, BTN3A3, BTNL9, C16orf54, C1QA, C1QB, C1QBP, C1QC, C1QTNF1, C1QTNF3, C1QTNF5, C1QTNF9, C1R, C1RL, C1S, C1orf198, C2CD5, C3, C4A, C4BPA, C4BPB, C4B_2, C5, C5AR1, C6, C7, C8A, C8B, C8G, C9, C9orf50, CA1, CA2, CA4, CAB39, CAD, CALCOCO1, CALCRL, CALD1, CALHM5, CAMK1, CAMK2D, CAMP, CAND1, CANX, CAP1, CAPG, CAPN1, CAPN5, CAPNS1, CAPZA1, CAPZA2, CAPZB, CARM1, CASP14, CASP3, CASP4, CASP6, CASS4, CAST, CAT, CAVIN2, CBL, CBR1, CC2D1A, CC2D1B, CCAR1, CCDC170, CCM2, CCM2L, CCN2, CCNY, CCNYL1, CCRL2, CCS, CCT2, CCT3, CCT4, CCT5, CCT6A, CCT7, CCT8, CD101, CD109, CD14, CD151, CD200R1L, CD226, CD2AP, CD300LG, CD34, CD36, CD37, CD38, CD4, CD40, CD44, CD46, CD47, CD48, CD5, CD53, CD55, CD58, CD59, CD5L, CD6, CD63, CD68, CD69, CD81, CD82, CD84, CD8A, CD9, CD96, CDC37, CDC42, CDC42BPA, CDC42BPB, CDC50A, CDH1, CDH13, CDH23, CDH5, CDIP1, CDS2, CDSN, CERT1, CES1, CETP, CFB, CFD, CFH, CFHR1, CFHR5, CFI, CFL1, CFP, CHCHD3, CHI3L2, CHMP1B, CHMP2A, CHMP4B, CHMP6, CHP1, CHST12, CIB1, CILP, CKAP5, CKMT1B, CLCA1, CLCN3, CLDN1, CLDN3, CLDN5, CLDND1, CLEC11A, CLEC1B, CLIC1, CLIC2, CLIC4, CLINT1, CLIP2, CLN6, CLPP, CLPX, CLTA, CLTB, CLTC, CLU, CMIP, CMPK1, CMTM5, CMTM6, CNDP1, CNDP2, CNN2, CNNM2, CNNM3, CNNM4, CNOT1, CNOT7, CNP, CNST, CNTN5, COL10A1, COL12A1, COL16A1, COL18A1, COL1A1, COL1A2, COL2A1, COL3A1, COL4A1, COL4A2, COL4A3, COL6A1, COL6A2, COL6A3, COL9A1, COL9A3, COLEC10, COLEC11, COMP, COMT, COPA, COPB1, COPB2, COPE, COPG1, COPG2, CORO1A, CORO1B, CORO1C, CP, CPA4, CPM, CPN1, CPN2, CPNE1, CPNE2, CPNE3, CPOX, CPT1A, CR1, CREG1, CRIP2, CRISPLD2, CRKL, CRLF3, CRP, CRTAC1, CRYL1, CS, CSE1L, CSK, CSNK1A1, CSNK1G1, CSNK1G3, CSNK2A2, CSNK2B, CSRP1, CST1, CST4, CSTA, CTDSP1, CTDSPL, CTHRC1, CTNNA1, CTNNB1, CTNND1, CTPS1, CTSC, CTSD, CTSG, CTSV, CTTN, CUZD1, CXCL12, CXCR2, CXCR4, CYB5R1, CYB5R3, CYBA, CYBB, CYBRD1, CYC1, CYFIP1, CYFIP2, CYP1A2, CYP2A6, CYP2B6, CYP2C8, CYP2C9, CYP2D6, CYP2D7, CYP2E1, CYP3A4, CYP4A11, CYP4F2, CYP8B1, CYRIB, DAAM1, DAB2, DAG1, DAPP1, DARS1, DBH, DBN1, DBNL, DCD, DCN, DCTN1, DCTN2, DCTN3, DCTN4, DCXR, DDAH2, DDI2, DDOST, DDX1, DDX3X, DDX6, DECR1, DEF6, DEGS2, DENND2D, DENND3, DERA, DERL1, DERPC, DGKG, DHRS7B, DIAPH1, DIP2A, DIP2B, DIPK2A, DLAT, DLD, DLST, DMBT1, DMTN, DNAH10, DNAJA1, DNAJA2, DNAJB12, DNAJB6, DNAJC3, DNAJC5, DNM1, DNM1L, DNM2, DNM3, DNPEP, DOCK10, DOCK11, DOCK2, DOCK5, DOCK8, DOCK9, DOK2, DOK3, DPM1, DPP4, DPYSL2, DRC1, DRC11, DSC1, DSC3, DSG1, DSP, DTD1, DTX3L, DUS1L, DUSP3, DYNC1H1, DYNC1I2, ECE1, ECHDC2, ECM1, ECM2, ECPAS, EEF1B2, EEF1D, EEF1G, EEF2, EFEMP1, EFEMP2, EFNB1, EFR3A, EGFL7, EHBP1L1, EHD1, EHD2, EHD3, EHD4, EIF2B4, EIF2B5, EIF2S1, EIF2S2, EIF2S3, EIF3A, EIF3B, EIF3C, EIF3D, EIF3E, EIF3F, EIF3G, EIF3H, EIF3I, EIF3J, EIF3K, EIF3L, EIF3M, EIF4A1, EIF4A2, EIF4B, EIF4G1, EIF6, ELMO1, ELMO2, ELOVL7, EMC1, EMC3, EMC8, EMCN, EMD, EMILIN1, EML3, EML4, EMP3, ENAH, ENC1, ENDOD1, ENG, ENO1, ENO2, ENPEP, EPB41, EPB41L2, EPB41L3, EPB42, EPHX1, EPPK1, EPRS1, EPS15, EPS15L1, EPX, ERAP1, ERBB3, ERBIN, ERGIC1, ERMAP, ERMP1, ERP44, ESAM, ESD, ESYT1, ESYT2, ETF1, ETFA, ETFB, EVA1B, EVL, EXOC3, EXOC3L2, EXOC3L4, EXOC4, EXOC6B, EXOC7, EXOC8, EXTL2, EZR, F10, F11, F11R, F12, F13A1, F13B, F2, F2R, F2RL3, F5, F8, F9, FABP5, FAH, FAM151A, FAM234A, FAM234B, FAM89B, FARP1, FARSA, FAS, FASN, FAU, FBLN1, FBLN2, FBN1, FBN2, FBP1, FBXO7, FCER1G, FCGBP, FCGR2A, FCGR3A, FCGR3B, FCGRT, FCN1, FCN2, FCN3, FERMT2, FERMT3, FES, FETUB, FGA, FGB, FGD4, FGD5, FGG, FGL1, FGL2, FGR, FH, FHL1, FHL2, FHOD1, FIBP, FKBP15, FKBP8, FLII, FLNA, FLNB, FLNC, FLOT1, FLOT2, FMNL1, FMNL2, FMO3, FN1, FN3K, FNBP1L, FPR1, FRMD4B, FRMD8, FRYL, FSCN1, FTH1, FTL, FUBP1, FYB1, FYN, G6PD, GALK1, GALNT2, GALNT7, GANAB, GAPDH, GAPVD1, GARS1, GART, GAS2L1, GBA1, GBP3, GC, GCA, GCLM, GCSAML, GDE1, GDF15, GDI1, GDI2, GGCT, GGH, GGT1, GGT5, GIMAP8, GIT1, GLCE, GLIPR2, GLRX, GLRX3, GLTP, GLUD1, GMIP, GMPPA, GMPPB, GMPR, GMPR2, GNA11, GNA12, GNA13, GNAI1, GNAI2, GNAI3, GNAQ, GNAS, GNAZ, GNB1, GNB2, GNB4, GNPDA2, GNPTG, GOLM1, GOT1, GOT2, GP1BA, GP1BB, GP2, GP5, GP6, GP9, GPD2, GPHN, GPI, GPLD1, GPRC5B, GPRC5C, GPS1, GPSM3, GPX1, GPX3, GRAP2, GRB2, GRHPR, GRIP1, GRIPAP1, GRK5, GRK6, GSDMA, GSDMD, GSK3B, GSN, GSPT1, GSPT2, GSR, GSS, GSTK1, GSTO1, GSTP1, GTF2A2, GTPBP2, GUCD1, GUCY1A1, GUCY1B1, GYG1, GYS1, H1-0, H1-2, H1-5, H4C16, HABP2, HACD3, HACD4, HADH, HADHA, HADHB, HAL, HARS1, HAX1, HBA2, HBB, HBD, HCK, HCLS1, HDAC6, HDHD2, HEBP1, HEBP2, HECTD3, HEG1, HFE, HGF, HGFAC, HGS, HK1, HK3, HLA-A, HLA-B, HLA-C, HLA-DPA1, HLA-DPB1, HLA-DRA, HLA-DRB1, HLA-DRB3, HLA-DRB4, HLA-DRB5, HLA-E, HLA-F, HMCN2, HMGCL, HNRNPF, HNRNPK, HP, HPR, HPRT1, HPSE, HPX, HRG, HSD11B1, HSD17B10, HSD17B11, HSD17B12, HSD17B13, HSD17B4, HSD17B6, HSP90AA1, HSP90AB1, HSP90B1, HSPA12B, HSPA4, HSPA5, HSPA8, HSPA9, HSPB1, HSPD1, HSPG2, HSPH1, HTRA1, HUWE1, HVCN1, HYCC1, IARS1, ICAM1, ICAM2, ICAM3, IDE, IDH1, IDH2, IFI35, IGF2R, IGFALS, IGFBP2, IGL, IGLL1, IGLL5, IGSF8, IL10RB, ILK, IMMT, IMPA1, IMPA2, IMPDH1, IMPDH2, INF2, INHBE, INPP4B, INPP5A, INPP5D, INSR, IPO11, IPO5, IPO7, IQGAP1, IQGAP2, IRAG1, ISOC1, IST1, ISYNA1, ITCH, ITGA1, ITGA2, ITGA2B, ITGA5, ITGA6, ITGAL, ITGAM, ITGAV, ITGB1, ITGB2, ITGB3, ITGB4, ITIH1, ITIH2, ITIH3, ITIH4, ITLN1, ITPR1, ITPR2, IVD, JAK1, JAK2, JAK3, JAM3, JCHAIN, JUP, KALRN, KARS1, KCMF1, KCNAB2, KCNN4, KCP, KCTD12, KCTD16, KEL, KIF27, KIF2A, KIF5B, KLC1, KLF16, KLHDC4, KLK5, KLK7, KLKB1, KNG1, KPLCE, KPNA4, KPNB1, KPRP, KRAS, KRIT1, KRT1, KRT13, KRT18, KRT2, KRT3, KRT6B, KRT78, KRT9, KTN1, LACRT, LAMA2, LAMB1, LAMB2, LAMC1, LAMP1, LANCL1, LANCL2, LAP3, LASP1, LAT, LAT2, LBP, LCK, LCN1, LCN2, LCP1, LCP2, LDHA, LDHAL6B, LDHB, LECT2, LEPROT, LETM1, LGALS3, LGALS3BP, LGALS7B, LGALS9, LGALSL, LHFPL2, LIG3, LIMA1, LIMS1, LITAF, LMAN1, LMAN2, LMBRD2, LMNA, LNPEP, LNPK, LOC102723407, LOC102724971, LORICRIN, LPA, LPCAT3, LPL, LPO, LPP, LRBA, LRP1, LRP10, LRRC15, LRRC25, LRRC32, LRRC47, LRRC57, LRRC59, LRRFIP1, LRRFIP2, LRSAM1, LSR, LSS, LTA4H, LTB4R, LTBP1, LTBP4, LTF, LUC7L3, LY6G6F, LYN, LYPLA1, LYPLA2, LYZ, M6PR, MACROH2A1, MADD, MAGED2, MAGT1, MAL2, MAMDC2, MAN1A1, MAN1A2, MAN2A1, MAN2C1, MAOB, MAP1A, MAP3K5, MAP3K8, MAP4, MAP4K4, MAPK1, MAPK14, MAPK15, MAPKAPK2, MAPKAPK3, MAPRE1, MAPRE2, MARCHF2, MARCHF8, MARCKS, MARCKSL1, MARS1, MASP1, MASP2, MAVS, MBL2, MBLAC2, MCAM, MCEE, MCM4, MCTP1, MCU, MDH1, MDH2, MDK, ME1, ME2, METAP2, MFAP3L, MFAP4, MFGE8, MFSD1, MFSD2B, MFSD6, MGAM, MGAT3, MGLL, MICAL1, MINDY1, MINK1, MINPP1, MLEC, MLF2, MME, MMP19, MMP9, MMRN1, MOGS, MON2, MPDU1, MPIG6B, MPL, MPO, MPP1, MPP7, MPRIP, MPST, MPZL1, MROH7, MS4A1, MSLN, MSN, MSRA, MST1, MT-CO2, MT2A, MTAP, MTCH2, MTCL3, MTHFD1, MTHFR, MTM1, MTMR12, MTOR, MTSS1, MUC5AC, MUC6, MVB12A, MVB12B, MVP, MYADM, MYCBP2, MYCT1, MYH10, MYH11, MYH14, MYH9, MYL4, MYL6, MYL9, MYLK, MYO18A, MYO1B, MYO1C, MYO1F, MYO1G, MYO5A, MYO9B, MZF1, NADSYN1, NAGK, NAMPT, NAP1L1, NAPA, NAPG, NAPRT, NARS1, NBEAL2, NCAM1, NCCRP1, NCK2, NCKAP1, NCKAP1L, NCKIPSD, NCSTN, NDRG1, NDUFA10, NDUFA9, NDUFB10, NDUFB9, NDUFC1, NDUFS1, NDUFS3, NDUFV2, NEB, NECTIN2, NEDD4, NEDD4L, NEDD8, NEK9, NEXN, NF1, NF2, NFIB, NHERF1, NHERF2, NHLRC2, NIBAN1, NIBAN2, NID1, NID2, NIF3L1, NLRX1, NMI, NNT, NOS3, NOTCH1, NOTCH3, NOTCH4, NPEPL1, NPEPPS, NPLOC4, NPM1, NRAS, NRBP1, NRP1, NSDHL, NSF, NT5E, NUCB1, NUCB2, NUMB, NUP58, OCIAD1, OIT3, OLA1, OLFM4, OLFML2A, OLFML3, OPA1, OPRPN, ORAI1, ORM1, ORM2, OSTF1, OTUB1, OXCT1, OXER1, OXSR1, P2RX1, P2RY1, P2RY12, P4HB, PA2G4, PAAF1, PABPC1, PACS1, PACSIN2, PADI4, PAFAH1B1, PAFAH1B2, PAH, PAICS, PANX1, PARD3, PARK7, PARP1, PARP4, PARP9, PARVB, PBLD, PC, PCBP1, PCBP2, PCCA, PCCB, PCMT1, PCSK6, PDCD10, PDCD6IP, PDE3A, PDE5A, PDGFB, PDHA1, PDIA3, PDIA5, PDIA6, PDK1, PDLIM1, PDLIM5, PDLIM7, PDZK1IP1, PEAR1, PEBP1, PECAM1, PEF1, PEPD, PEX11B, PEX3, PF4, PFKL, PFKM, PFKP, PFN1, PGAM1, PGAM5, PGD, PGK1, PGLS, PGLYRP2, PGM1, PGM2, PGRMC1, PGRMC2, PHB1, PHB2, PHKB, PI4K2A, PI4KA, PICALM, PIGR, PIK3C2B, PIK3CG, PIK3R1, PIK3R4, PIK3R6, PIP, PIP4K2A, PIP4K2B, PIP4K2C, PIP4P2, PIP5K1C, PKHD1L1, PKLR, PKM, PKP1, PLA2G2A, PLA2G4A, PLBD1, PLCB2, PLCB3, PLCB4, PLCD1, PLCD3, PLCG2, PLEC, PLEK, PLEKHB2, PLEKHF2, PLEKHO1, PLEKHO2, PLG, PLIN4, PLPP3, PLS3, PLSCR1, PLSCR3, PLSCR4, PLTP, PLVAP, PLXDC2, PLXNA4, PLXNB2, PLXNB3, PLXND1, PM20D1, PMF1, PMVK, PNKD, PNP, PNPLA6, PODXL, POF1B, POLA1, PON1, PON3, POSTN, POTEF, PPBP, PPFIA3, PPIA, PPIB, PPM1A, PPM1F, PPP1CA, PPP1CB, PPP1CC, PPP1R12A, PPP2R1A, PPP2R5D, PPP2R5E, PPP3CA, PPP3CB, PPP5C, PPP6C, PRAM1, PRCP, PRDX1, PRDX2, PRDX3, PRDX4, PRDX6, PRELP, PREX1, PRF1, PRG4, PRKAA1, PRKACA, PRKACB, PRKAG1, PRKAR1A, PRKAR2A, PRKAR2B, PRKCA, PRKCB, PRKCD, PRKCQ, PRKD2, PRKDC, PRKG1, PRMT5, PRNP, PROS1, PROSER2, PRPS1, PRPS2, PRPSAP1, PRPSAP2, PRR4, PRSS3, PRSS58, PRUNE1, PSAP, PSMA1, PSMA2, PSMA3, PSMA4, PSMA5, PSMA6, PSMA7, PSMB1, PSMB10, PSMB2, PSMB3, PSMB4, PSMB5, PSMB6, PSMB7, PSMB8, PSMB9, PSMC1, PSMC2, PSMC3, PSMC4, PSMC5, PSMC6, PSMD1, PSMD11, PSMD12, PSMD13, PSMD14, PSMD2, PSMD3, PSMD4, PSMD5, PSMD6, PSMD7, PSMD9, PSME1, PSME2, PSPC1, PSTPIP2, PTBP1, PTDSS1, PTGDR, PTGER4, PTGFRN, PTGIR, PTGS1, PTK2, PTK7, PTPA, PTPN1, PTPN11, PTPN12, PTPN6, PTPRA, PTPRB, PTPRC, PTPRCAP, PTPRG, PTPRJ, PTTG1IP, PTX3, PURA, PXDN, PYCR3, PYGB, PYGL, PZP, QARS1, QPRT, QSOX1, QSOX2, RAB10, RAB13, RAB14, RAB18, RAB1A, RAB1B, RAB21, RAB27B, RAB2A, RAB2B, RAB30, RAB31, RAB32, RAB33B, RAB35, RAB37, RAB38, RAB3GAP1, RAB3GAP2, RAB4A, RAB4B, RAB5A, RAB5B, RAB5C, RAB6A, RAB6B, RAB7A, RAB8A, RAB8B, RAB9A, RABGAP1, RAC1, RAC2, RAE1, RALA, RALB, RALGPS2, RAN, RANBP1, RAP1A, RAP1B, RAP1GAP2, RAP1GDS1, RAP2B, RAP2C, RAPGEF2, RARS1, RASA1, RASA2, RASA3, RASAL3, RASGRP2, RASIP1, RBBP8, RBPMS2, RDH11, RDH5, RDX, RELA, RELCH, RELL1, RELN, RENBP, RER1, RETREG3, RFFL, RFTN1, RGS1, RGS10, RGS14, RGS18, RGS19, RHAG, RHBDF2, RHCE, RHD, RHOA, RHOC, RHOF, RHOG, RHOT2, RIC8A, RICTOR, RILP, RIPOR1, RIPOR2, RIPOR3, RIT1, RMC1, RNASE4, RNASET2, RNF11, RNF185, RNF213, RNH1, RO60, ROCK1, ROCK2, RP2, RPA1, RPIA, RPL13, RPL14, RPL15, RPL18, RPL18A, RPL19, RPL22, RPL27A, RPL30, RPL31, RPL4, RPL6, RPL7, RPL7A, RPN1, RPN2, RPS10, RPS18, RPS3, RPS3A, RPS4X, RPS5, RPS6KA3, RPS7, RPS8, RPS9, RPUSD4, RRAS, RRAS2, RRBP1, RSU1, RTCA, RTN1, RTN3, RTN4, RUFY1, RUVBL1, RUVBL2, S100A7, S100A8, S100A9, S1PR1, SACM1L, SAR1A, SARAF, SBF1, SBSN, SCAMP2, SCAMP3, SCARB2, SCARF1, SCCPDH, SCFD2, SCGB1D1, SCGB1D2, SCGB2A1, SCGB2A2, SCYL2, SDCBP, SDCBP2, SDHA, SDHB, SDR9C7, SEC13, SEC22B, SEC23A, SEC23B, SEC23IP, SEC24B, SEC24C, SEC31A, SEC61A1, SELENBP1, SELENOP, SELL, SELP, SELPLG, SEMA4D, SEMA7A, SEPTIN11, SEPTIN2, SEPTIN5, SEPTIN6, SEPTIN7, SEPTIN9, SERBP1, SERINC1, SERINC3, SERPINA1, SERPINA10, SERPINA12, SERPINA3, SERPINA4, SERPINA5, SERPINA6, SERPINB1, SERPINB12, SERPINB3, SERPINB4, SERPINB5, SERPINB6, SERPINB7, SERPINB8, SERPINB9, SERPINC1, SERPIND1, SERPINE2, SERPINF1, SERPINF2, SERPING1, SERPINH1, SETX, SFN, SFRP1, SFTPD, SFXN1, SFXN3, SH3BP1, SH3GL1, SH3GLB1, SH3GLB2, SH3KBP1, SHANK3, SHARPIN, SHBG, SHOC2, SIDT2, SIGLEC1, SIGLEC9, SKAP1, SKAP2, SLA2, SLAIN2, SLC11A2, SLC12A2, SLC12A6, SLC12A7, SLC14A1, SLC16A1, SLC16A3, SLC16A7, SLC1A4, SLC1A5, SLC22A23, SLC25A1, SLC25A11, SLC25A24, SLC25A3, SLC25A48, SLC25A5, SLC25A6, SLC27A4, SLC27A5, SLC29A1, SLC2A1, SLC2A2, SLC2A3, SLC2A4, SLC30A1, SLC31A1, SLC35B1, SLC35D3, SLC35E1, SLC36A1, SLC38A10, SLC38A5, SLC39A7, SLC3A2, SLC40A1, SLC43A1, SLC43A3, SLC44A1, SLC44A2, SLC44A4, SLC4A1, SLC4A3, SLC52A2, SLC6A17, SLC6A4, SLC6A6, SLC6A8, SLC6A9, SLC7A1, SLC7A5, SLC8A3, SLC9A1, SLCO2A1, SLCO3A1, SLFN14, SLK, SLMAP, SLPI, SMAD2, SMARCD2, SMIM1, SMIM5, SMPD4, SMTN, SNAP23, SNAP29, SND1, SNTB1, SNX17, SNX18, SNX2, SNX5, SNX9, SOD2, SORD, SOX3, SPAG9, SPARC, SPCS2, SPCS3, SPN, SPP2, SPPL2A, SPTA1, SPTAN1, SPTB, SPTBN1, SQSTM1, SRC, SRGAP2, SRI, SRPRB, SRSF1, SSR1, ST13, ST3GAL6, ST6GALNAC1, ST8SIA4, STAMBP, STAT1, STAT3, STAT5B, STEAP3, STIM1, STIP1, STK10, STK16, STK24, STK25, STK26, STK38, STK4, STOM, STOML2, STON2, STRN, STRN3, STRN4, STT3A, STT3B, STUB1, STUM, STX11, STX12, STX18, STX4, STX7, STX8, STXBP2, STXBP3, STXBP5, SUCLG1, SULT1A1, SURF4, SUSD1, SUSD3, SVEP1, SVIL, SYK, SYNCRIP, SYNE1, SYNGR2, SYNJ1, SYPL1, SYTL4, TAGLN2, TALDO1, TAOK1, TAOK3, TAP1, TAP2, TAPBP, TARS1, TBC1D1, TBC1D10A, TBC1D10B, TBC1D15, TBC1D23, TBC1D24, TBCB, TBXA2R, TBXAS1, TC2N, TCN1, TCOF1, TCP1, TDRP, TEC, TES, TESC, TF, TFG, TFPI, TFRC, TG, TGFB1, TGFB1I1, TGFBI, TGFBR2, TGFBRAP1, TGM1, TGM2, TGM3, TGM5, TGM7, THBD, THBS1, THBS3, THBS4, TIMP3, TJP2, TKFC, TKT, TLN1, TLNRD1, TM9SF2, TM9SF4, TMBIM1, TMC6, TMC8, TMED10, TMED2, TMED7, TMED8, TMED9, TMEM106B, TMEM109, TMEM165, TMEM33, TMEM40, TMEM41A, TMEM43, TMEM63A, TMEM63B, TMEM9B, TMOD3, TMT1A, TNC, TNFAIP2, TNIK, TNN, TNPO1, TNPO3, TNXB, TOLLIP, TOM1, TOM1L2, TOR4A, TPCN1, TPI1, TPM1, TPM2, TPM3, TPM4, TPP1, TPP2, TPST2, TRAF6, TRAFD1, TRAM1, TRAPPC5, TREML1, TREX2, TRIM21, TRIM25, TRIM58, TRIP10, TRPC6, TRPM6, TRPV2, TSC22D4, TSG101, TSLIG3A, TSN, TSPAN11, TSPAN14, TSPAN15, TSPAN18, TSPAN2, TSPAN32, TSPAN33, TSPAN4, TSPAN6, TSPAN7, TSPAN9, TST, TTC27, TTC3, TTC38, TTC7B, TTN, TTR, TTYH3, TUBA1B, TUBA1C, TUBA4A, TUBA8, TUBB, TUBB1, TUBB3, TUBB4A, TUBB4B, TUBGCP2, TUBGCP3, TUFM, TWF2, TXN, TXNDC5, TXNIP, TXNL1, TYK2, TYMP, TYRP1, UBA1, UBA7, UBASH3B, UBE2J1, UBE2O, UBE3C, UBR2, UBR4, UBXN6, UFL1, UGDH, UGP2, UGT2B4, UGT2B7, UMOD, UMPS, UNC13D, UNC45A, UPB1, UPF2, UQCRC1, UQCRC2, USO1, USP12, USP14, USP15, USP24, USP43, USP47, USP5, USP7, USP8, USP9X, UTRN, VAMP7, VAPA, VAPB, VARS1, VASP, VAT1, VAV1, VAV3, VCL, VCP, VDAC1, VDAC2, VDAC3, VIM, VKORC1L1, VNN1, VNN2, VPS11, VPS13A, VPS13C, VPS16, VPS18, VPS26B, VPS28, VPS29, VPS35, VPS37B, VPS37C, VPS45, VPS4A, VPS4B, VPS51, VPS8, VSIR, VTA1, VTI1A, VTI1B, VTN, VWA5A, VWF, WARS1, WAS, WASF1, WASF2, WASF3, WASHC5, WBP2, WDFY1, WDR1, WDR11, WDR26, WDR37, WDR44, WDR59, WDR7, WDR77, WDR81, WDR91, WIPF1, WNK1, WWP2, XK, XPNPEP1, XPNPEP2, XPO1, XPO7, XRCC5, XRCC6, YARS1, YBX1, YES1, YIF1B, YOD1, YWHAB, YWHAE, YWHAG, YWHAH, YWHAQ, YWHAZ, ZC3H7B, ZC3HAV1, ZDHHC20, ZDHHC5, ZG16B, ZMPSTE24, ZNF185, ZNF57, ZNF714, ZNF799, ZNF90, ZNRF2, ZYX, ZZEF1
Column: JEV2-14-e70078-s004.xlsx-Table_S5-Table_S5_Proteomic_data_of_immunocaptured_plasma_EVs_from_NSCLC_patients_and_healthy_individuals

Genes (279): ABCB5, ABCC5, ABHD16A, ACADVL, ACAP2, ACO1, ACOX1, ACSL5, ACTN4, ACTR1B, AFM, ALDH3A2, AMBP, ANGPTL6, ANXA11, ANXA6, AP2A1, AP2M1, AP3B1, APOD, ARCN1, ARPC4, ATP2A2, ATP2A3, ATP5F1A, ATP5F1B, ATP5F1C, ATP5PB, ATP5PD, ATP5PO, ATP6V1D, AZU1, C1QTNF9, C3, C4A, C4BPA, C4BPB, C4B_2, C5, C6, C7, C8A, C8B, C8G, C9, CALD1, CASS4, CBL, CD101, CD226, CD5, CD63, CDH13, CETP, CFHR5, CHMP6, CHP1, CLINT1, CLPP, CLPX, CMTM5, CNN2, COL1A1, COL1A2, COL3A1, COLEC10, COLEC11, COPA, CP, CPT1A, CRISPLD2, CRKL, CTTN, CYC1, DAB2, DBN1, DDOST, DECR1, DERPC, DYNC1I2, EIF2S3, EIF3I, EMC1, EMD, ENDOD1, ERGIC1, ESYT1, ETFA, EZR, F13B, F2, F5, F9, FAM151A, FCGRT, FGL2, FH, FHL2, FKBP15, FLNA, FUBP1, GALNT7, GLIPR2, GLTP, GOT2, GPD2, GRB2, GTF2A2, GYG1, GYS1, HABP2, HADHA, HECTD3, HFE, HPSE, HPX, HSPA9, HSPD1, HTRA1, IDH2, IGFALS, IGLL1, IMMT, IMPDH2, INF2, INHBE, INPP4B, IQGAP1, IQGAP2, ISOC1, ITGAM, ITIH1, ITIH2, ITIH3, KCTD16, KIF27, KPLCE, KPNA4, KTN1, LANCL1, LBP, LPCAT3, MAGED2, MAOB, MAP3K8, MAPKAPK3, MASP1, MCU, MGAM, MLEC, MMRN1, MON2, MROH7, MS4A1, MVP, MYCBP2, MYL6, MYO18A, MYO1B, NARS1, NDUFB10, NDUFB9, NDUFC1, NDUFS3, NECTIN2, NEK9, NHERF1, NLRX1, NNT, NUP58, PARP4, PC, PDIA5, PDLIM1, PEX11B, PGLYRP2, PGRMC1, PHB1, PHB2, PIK3R1, PIP4K2A, PKHD1L1, PLG, PLXDC2, PMVK, PRDX2, PROS1, PRPS1, PRPS2, PRPSAP1, PRPSAP2, PRSS58, PTPN1, PTPN12, PTX3, PYGL, RAB1A, RAE1, RGS14, RHOA, RPL31, RPN2, RPS10, RPS4X, RPS9, RPUSD4, RTN4, SACM1L, SCARB2, SCGB1D2, SCGB2A2, SEC22B, SEMA7A, SERPINA10, SERPINA3, SERPINA6, SERPINB5, SERPINF2, SERPING1, SFXN1, SH3BP1, SIGLEC9, SLC25A11, SLC25A24, SLC25A3, SLC25A5, SLC25A6, SLC27A4, SLC31A1, SLC6A9, SLMAP, SNAP29, SNX18, SPCS3, SPTBN1, SQSTM1, SRPRB, STIM1, STK16, STOML2, STT3A, SYNE1, TAP1, TAP2, TAPBP, TBC1D10A, TCN1, TFRC, THBD, TIMP3, TMEM106B, TMEM40, TMEM63A, TMOD3, TOR4A, TPM1, TPM3, TPM4, TPP2, TRIM25, TTC27, TUBGCP2, TUBGCP3, TUFM, TXN, UBR2, UQCRC1, USP24, VAPA, VDAC1, VDAC2, VDAC3, VNN1, VPS11, VPS26B, VPS28, XK, ZNF799, ZZEF1
Column: JEV2-14-e70078-s007.xlsx-Table_S6-Table_S6_Differentially_expressed_immunocaptured_EV_proteins_identified_between_NSCLC_patients_and_healthy_individuals

Genes (49): ACTR1B, ANXA11, AP2A1, APOD, C3, C4A, C4BPA, C4BPB, C5, C7, C8B, CD63, CHMP6, CMTM5, COLEC10, CP, CTTN, EZR, F2, F5, F9, GLIPR2, GYS1, HECTD3, HPSE, HPX, HTRA1, IGLL1, ITGAM, KPLCE, MVP, MYCBP2, NDUFC1, PGLYRP2, PRDX2, PROS1, PRPS1, PRPS2, PRPSAP2, RPS10, SERPINA3, SERPINA6, SERPINF2, SERPING1, SNX18, TPM3, TPM4, VPS28, ZZEF1
Column: JEV2-14-e70078-s005.xlsx-Table_S7-Table_S7_PRM_proteomic_data_of_plasma_EVs_from_NSCLC_patients_and_healthy_individuals

Paper: PMC12077270
